Paper: PMC10668840
Source: Rummagene, which extracts columns of genes from supplementary tables. Genes are given as human symbols even where the study used another organism, and not in the table's order.

Column: animals-13-03494.nxml--Gene
Caption: melt curves subsequent to amplification to validate the existence of a lone end product. **Table 1**  Primers for real-time PCR analysesGAPDHIL-1βIL-6R: TCCTTGCTGCTTTCACACTCTNF-αCXCL2CXCL6CXCL8CCL5GLUT1GLUT8HK1HK2
Genes (9): CCL5, GAPDH, CXCL2, SLC2A1, IL6, HK2, CXCL6, HK1, CXCL8
